Paper: PMC12448410
Gene lists read by software from the paper's tables and supplementary files (Rummagene). Names were converted to human gene symbols, whatever the organism studied; row order is not kept.

Column: skaf240_suppl_supplementary_materials_1.docx-1-Target_gene
Genes (12): GALNT15 EMP1 C6 GSN CAT GAPDH SOD1 SOD3 ADGRB1 INSR ERBB4 EGF
